Paper: PMC10290153
Source: Rummagene, which extracts columns of genes from supplementary tables. Genes are given as human symbols even where the study used another organism, and not in the table's order.

Column: 41598_2023_36895_MOESM2_ESM.xlsx-tRNF_vs_DEPs_down-Unnamed_0
Caption: that a total of 3988 genes were potential target genes of tRFGly (Supplementary Table **S2**)  Supplementary Table S2
Genes (577): AASS, ABCB10, ABCF1, ABHD14B, ABI1, ABLIM1, ABRAXAS2, ACP3, ACSBG1, ACSF2, ACTB, ACTR1A, ADSL, AEBP1, AFG3L2, AHCYL1, AHR, AIF1, AKT1, ALAD, ALB, ALOX12B, AMBP, ANAPC7, ANXA1, ANXA7, ANXA9, AOX1, AP1G1, AP1G2, AP1M2, AP3M1, API5, APOA2, APP, ARF5, ARF6, ARFGEF1, ARHGDIB, ARL1, ARL3, ARL6IP1, ARMC1, ARMCX3, ARMH3, ARPC3, ARPC4, ARRB1, ASRGL1, ATAD1, ATIC, ATL3, ATP1A1, ATP1B1, ATP1B3, ATP2B1, ATP6V0C, ATP6V1A, ATP6V1B2, ATP6V1E1, ATP6V1F, ATP6V1H, ATP7A, ATXN3, B2M, BAG3, BBOX1, BDH1, BGN, BLVRA, BNIPL, BORCS5, BRCC3, BZW2, C2, C6, C7, C9, CADM1, CAMK2D, CAP1, CAPG, CAPN1, CAPN2, CAPZA1, CAPZA2, CARHSP1, CASK, CASP14, CAV1, CCDC18, CD82, CD9, CDC37, CDC37L1, CDC42, CDC42BPA, CDC5L, CDH13, CFI, CGGBP1, CHI3L1, CHMP2B, CHMP5, CKAP5, CLDN4, CLIC2, CLIC4, CMBL, CNN2, CNN3, COL11A1, COL15A1, COL4A6, COLGALT2, COMMD2, COMMD3, COPS2, CORO1A, COTL1, CP, CPT2, CPXM2, CRABP2, CRADD, CRYAB, CRYZ, CSNK2B, CST6, CSTA, CTNNA1, CTTNBP2NL, CUL5, CUX1, CYRIA, CYTH2, DBNL, DCTN3, DCTN5, DCUN1D1, DDX39B, DDX6, DECR1, DERA, DGKA, DHRS1, DHX15, DIAPH2, DMAC2L, DMKN, DMXL1, DNAJB1, DNAJC21, DNAJC8, DNASE2, DNMT1, DPP3, DPP8, DSC1, DSC2, DSG1, DSG3, DSN1, DYNLL1, DYNLT3, ECH1, ECHDC1, ECM1, EFHD2, EFNA3, EFNB2, EIF2B2, EIF2B3, EIF3D, EIF3K, ELOVL1, ENDOD1, EPCAM, EPHA4, EPHX1, ERAP1, ERMP1, ESYT1, ETFB, F13A1, FABP5, FADD, FAM162A, FARSB, FBP1, FCER1G, FETUB, FGA, FGB, FGFBP1, FGG, FHL2, FILIP1L, FLNB, FLOT1, FMR1, FUCA1, G3BP1, GALT, GAS7, GATM, GDI1, GDI2, GDPD3, GET1, GGA3, GGCT, GJA1, GLMN, GLRX, GLYATL2, GLYCTK, GMEB1, GNAI2, GNL2, GNMT, GNPDA1, GNPDA2, GNS, GOSR1, GPD1L, GPD2, GPX1, GPX2, GSDMA, GSN, GSTA1, GSTM3, GSTZ1, GUCY1A1, H3-3A, HACD3, HACL1, HADH, HADHA, HADHB, HAPLN1, HAPLN3, HBB, HDAC2, HDHD2, HINT1, HMGCL, HMGCR, HMGCS1, HNRNPH1, HNRNPUL2, HPCAL4, HPX, HRG, HSD11B1, HSD17B12, HSD17B4, HSPA2, IDH1, IDH3B, IMPA1, IMPDH2, INTS3, IRF6, IST1, ITGAV, ITGB1, ITIH1, ITIH2, ITIH3, ITIH4, ITPRID2, JCHAIN, KLC4, KLK10, KLK7, KNG1, KPNA6, KRT17, KRT25, KRT35, KRT36, KRT38, KRT40, KRT71, KRT8, KRT82, KRTAP6-1, KRTDAP, LAMA3, LAMC2, LANCL1, LAP3, LASP1, LGALS1, LGALS3, LGALS7, LIMA1, LIN7C, LMCD1, LNPK, LSM8, LUZP1, LY6G6D, LYPD3, LYPLA2, LZTFL1, MAP2K6, MAP7, MAPRE2, MAT2A, MAT2B, MATR3, MAVS, MCMBP, MDK, MECR, MICAL1, MMUT, MOB1A, MON2, MPDU1, MRPL1, MRPL22, MRPL24, MSN, MTHFD1L, MTMR9, MTOR, MUSTN1, MYO1B, MYO1E, MYOF, NAA10, NAGK, NAXE, NCAPH, NDE1, NDRG2, NDRG3, NDUFA11, NDUFA7, NDUFB11, NDUFB5, NDUFB7, NDUFS3, NEBL, NECTIN4, NELFE, NFKB1, NFYA, NHERF1, NIPBL, NMI, NOP58, NT5C3A, NUBP1, NUDT12, NUDT16, NUDT2, NUP155, NUP85, OLA1, OSBPL1A, OSTF1, OTUD6B, OXA1L, OXCT1, PACSIN2, PAFAH2, PDCD10, PDCD11, PDGFD, PDLIM2, PDLIM5, PDXP, PDZD11, PEX5, PFDN1, PFKFB4, PGD, PGRMC2, PHF5A, PHKA2, PIAS1, PIK3R1, PIP4K2B, PKM, PLAA, PLBD1, PLGRKT, PLS3, POF1B, PON1, PON3, POSTN, PPA2, PPIG, PPP1CA, PPP2R5E, PPT1, PRDX2, PRDX3, PRDX5, PRELP, PRKACB, PRKD2, PROS1, PRPF39, PRXL2A, PSMA1, PSMA3, PSMA4, PSMB1, PSMB3, PSMB8, PSMC5, PSMD13, PSMD2, PSMD5, PSMD7, PSME1, PSME2, PSPH, PTBP3, PTER, PTGR1, PTGR2, PTGS1, PTN, PTPN14, PTPN6, PTPN9, PURB, PWP1, PYGB, PYGL, RAB10, RAB13, RAB24, RAB27B, RAB2B, RAB4A, RABAC1, RAC1, RALBP1, RBBP9, RBKS, RBM39, RBX1, RCSD1, RDH12, REEP3, REEP4, REPS1, RHEB, RHOA, RILPL1, RIPK1, ROCK1, RP2, RPL29, RPL8, RPS19BP1, RPS20, RPS8, RTN1, RTN4, RUVBL2, S100A11, S100A14, S100A16, SAMHD1, SAMM50, SARNP, SCAMP3, SCIN, SCPEP1, SCRN1, SDCBP, SDHC, SDR9C7, SEPTIN4, SERINC1, SERPINA5, SERPINB5, SF3B3, SH3KBP1, SLC25A11, SLC25A3, SLC25A35, SLC4A1, SLC6A14, SMARCB1, SMARCE1, SMNDC1, SMPD1, SNRNP40, SNRPC, SNX33, SOAT1, SOD3, SORBS3, SPG21, SPINK5, SPINT1, SPP1, SPR, SPTLC1, SQOR, SRBD1, SRI, SRP14, SRP54, SRSF7, STARD5, STIM1, STK38L, STK4, STUB1, STX4, STXBP3, SULT2B1, SYAP1, TAGLN2, TAP1, TAP2, TAX1BP3, TBCB, TBCE, THEM5, THUMPD3, TIAL1, TIMM8A, TIMM8B, TIPRL, TJP2, TKT, TMBIM6, TMEM109, TMEM256, TNPO1, TPMT, TPP1, TRAPPC4, TTR, TUBA4A, TUFT1, TXNDC17, TXNIP, TXNRD1, U2SURP, UACA, UBA6, UBE2D3, UEVLD, URI1, VAMP8, VASP, VCAN, VIM, VNN2, VPS26C, VPS35, VSNL1, VTA1, VWA5A, WASHC3, WDR33, WDR36, WDR44, WDR47, WDR70, WDR77, YBX3, ZNF185
